Paper: PMC5517040 (part 7 of 40)
Gene lists read by software from the paper's tables and supplementary files (Rummagene). Names were converted to human gene symbols, whatever the organism studied; row order is not kept.

Column: pcbi.1005633.s004.xlsx-Table_S2-Unnamed_537
Caption: different, e.g., there were 1553 sDNB genes for adult s7, 696 for adult s5 (**S2 Table**)  sDNB and early-warning signals based on single sample.(XLSX)  Click here for additional data file
Genes (6): PJA2, MORC3, PFDN6, APOL2, TUBB4B, CHIT1

Column: pcbi.1005633.s004.xlsx-Table_S2-Unnamed_538
Caption: different, e.g., there were 1553 sDNB genes for adult s7, 696 for adult s5 (**S2 Table**)  sDNB and early-warning signals based on single sample.(XLSX)  Click here for additional data file
Genes (6): ELF1, SERPINB5, SNX10, LYN, SLFN12, TLR4

Column: pcbi.1005633.s004.xlsx-Table_S2-Unnamed_539
Caption: different, e.g., there were 1553 sDNB genes for adult s7, 696 for adult s5 (**S2 Table**)  sDNB and early-warning signals based on single sample.(XLSX)  Click here for additional data file
Genes (6): CCNJ, PDK3, GSDMD, LIN28A, SH3TC1, H2BC3

Column: pcbi.1005633.s004.xlsx-Table_S2-Unnamed_540
Caption: different, e.g., there were 1553 sDNB genes for adult s7, 696 for adult s5 (**S2 Table**)  sDNB and early-warning signals based on single sample.(XLSX)  Click here for additional data file
Genes (6): COL4A1, UBQLN3, RAB8B, PSMB10, BATF, CFLAR

Column: pcbi.1005633.s004.xlsx-Table_S2-Unnamed_541
Caption: different, e.g., there were 1553 sDNB genes for adult s7, 696 for adult s5 (**S2 Table**)  sDNB and early-warning signals based on single sample.(XLSX)  Click here for additional data file
Genes (6): CLDN10, IL15RA, SPHK1, CTNNAL1, EIF6, WSB1

Column: pcbi.1005633.s004.xlsx-Table_S2-Unnamed_542
Caption: different, e.g., there were 1553 sDNB genes for adult s7, 696 for adult s5 (**S2 Table**)  sDNB and early-warning signals based on single sample.(XLSX)  Click here for additional data file
Genes (6): GPR20, PTP4A1, IGSF6, CD2AP, SLC16A1, TSC22D1

Column: pcbi.1005633.s004.xlsx-Table_S2-Unnamed_543
Caption: different, e.g., there were 1553 sDNB genes for adult s7, 696 for adult s5 (**S2 Table**)  sDNB and early-warning signals based on single sample.(XLSX)  Click here for additional data file
Genes (6): CASP7, LARP4B, RAB3B, TMED7, MYL5, RER1

Column: pcbi.1005633.s004.xlsx-Table_S2-Unnamed_544
Caption: different, e.g., there were 1553 sDNB genes for adult s7, 696 for adult s5 (**S2 Table**)  sDNB and early-warning signals based on single sample.(XLSX)  Click here for additional data file
Genes (6): SLC25A24, CD151, FOSL1, GBP2, TSPO2, DUSP1

Column: pcbi.1005633.s004.xlsx-Table_S2-Unnamed_545
Caption: different, e.g., there were 1553 sDNB genes for adult s7, 696 for adult s5 (**S2 Table**)  sDNB and early-warning signals based on single sample.(XLSX)  Click here for additional data file
Genes (6): PTBP3, ANGPTL3, PSMA6, DPM2, ACBD3, PPP2R2A

Column: pcbi.1005633.s004.xlsx-Table_S2-Unnamed_546
Caption: different, e.g., there were 1553 sDNB genes for adult s7, 696 for adult s5 (**S2 Table**)  sDNB and early-warning signals based on single sample.(XLSX)  Click here for additional data file
Genes (6): PLA2G15, RAB23, COQ7, TMEM260, ASAH1, LTBR

Column: pcbi.1005633.s004.xlsx-Table_S2-Unnamed_547
Caption: different, e.g., there were 1553 sDNB genes for adult s7, 696 for adult s5 (**S2 Table**)  sDNB and early-warning signals based on single sample.(XLSX)  Click here for additional data file
Genes (6): SRGAP2, MICALL2, ITPRID2, CD2AP, DAPP1, STK17B

Column: pcbi.1005633.s004.xlsx-Table_S2-Unnamed_548
Caption: different, e.g., there were 1553 sDNB genes for adult s7, 696 for adult s5 (**S2 Table**)  sDNB and early-warning signals based on single sample.(XLSX)  Click here for additional data file
Genes (6): SNX15, MAPK14, LGALS1, SPSB1, KLF5, UNC93B1

Column: pcbi.1005633.s004.xlsx-Table_S2-Unnamed_549
Caption: different, e.g., there were 1553 sDNB genes for adult s7, 696 for adult s5 (**S2 Table**)  sDNB and early-warning signals based on single sample.(XLSX)  Click here for additional data file
Genes (6): CTSV, FBXL5, ATP8A1, NDUFV2, CCDC181, RIPK1

Column: pcbi.1005633.s004.xlsx-Table_S2-Unnamed_550
Caption: different, e.g., there were 1553 sDNB genes for adult s7, 696 for adult s5 (**S2 Table**)  sDNB and early-warning signals based on single sample.(XLSX)  Click here for additional data file
Genes (6): RFC2, UNC93B1, C1GALT1, GNA11, SMARCD3, ZC2HC1A

Column: pcbi.1005633.s004.xlsx-Table_S2-Unnamed_551
Caption: different, e.g., there were 1553 sDNB genes for adult s7, 696 for adult s5 (**S2 Table**)  sDNB and early-warning signals based on single sample.(XLSX)  Click here for additional data file
Genes (6): TMED2, RBM7, SELENOP, TRANK1, ATG3, SPAG5

Column: pcbi.1005633.s004.xlsx-Table_S2-Unnamed_552
Caption: different, e.g., there were 1553 sDNB genes for adult s7, 696 for adult s5 (**S2 Table**)  sDNB and early-warning signals based on single sample.(XLSX)  Click here for additional data file
Genes (6): HPSE, GAPDH, CLIC2, SHROOM2, SNX16, FCGR3B

Column: pcbi.1005633.s004.xlsx-Table_S2-Unnamed_553
Caption: different, e.g., there were 1553 sDNB genes for adult s7, 696 for adult s5 (**S2 Table**)  sDNB and early-warning signals based on single sample.(XLSX)  Click here for additional data file
Genes (6): ARFIP1, CNDP2, OSTF1, COL5A2, ZNF257, METTL9

Column: pcbi.1005633.s004.xlsx-Table_S2-Unnamed_554
Caption: different, e.g., there were 1553 sDNB genes for adult s7, 696 for adult s5 (**S2 Table**)  sDNB and early-warning signals based on single sample.(XLSX)  Click here for additional data file
Genes (6): NHEJ1, MRPL42, SETDB1, TASL, MCM7, TIMM17B

Column: pcbi.1005633.s004.xlsx-Table_S2-Unnamed_555
Caption: different, e.g., there were 1553 sDNB genes for adult s7, 696 for adult s5 (**S2 Table**)  sDNB and early-warning signals based on single sample.(XLSX)  Click here for additional data file
Genes (6): CASP10, TYROBP, FMR1, DNAJB14, HBS1L, NMD3

Column: pcbi.1005633.s004.xlsx-Table_S2-Unnamed_556
Caption: different, e.g., there were 1553 sDNB genes for adult s7, 696 for adult s5 (**S2 Table**)  sDNB and early-warning signals based on single sample.(XLSX)  Click here for additional data file
Genes (6): MAD2L1BP, PFDN6, FOXD1, CDC40, HOXD10, RNF138

Column: pcbi.1005633.s004.xlsx-Table_S2-Unnamed_557
Caption: different, e.g., there were 1553 sDNB genes for adult s7, 696 for adult s5 (**S2 Table**)  sDNB and early-warning signals based on single sample.(XLSX)  Click here for additional data file
Genes (6): PLK1, GPR65, H1-0, INHBC, FFAR2, FGL2

Column: pcbi.1005633.s004.xlsx-Table_S2-Unnamed_558
Caption: different, e.g., there were 1553 sDNB genes for adult s7, 696 for adult s5 (**S2 Table**)  sDNB and early-warning signals based on single sample.(XLSX)  Click here for additional data file
Genes (6): KALRN, PFKFB3, MIS18A, SLC43A3, NDUFA9, CTSZ

Column: pcbi.1005633.s004.xlsx-Table_S2-Unnamed_559
Caption: different, e.g., there were 1553 sDNB genes for adult s7, 696 for adult s5 (**S2 Table**)  sDNB and early-warning signals based on single sample.(XLSX)  Click here for additional data file
Genes (6): MSL3, TLR1, NHERF2, MCM10, B2M, ATP6V1B2

Column: pcbi.1005633.s004.xlsx-Table_S2-Unnamed_560
Caption: different, e.g., there were 1553 sDNB genes for adult s7, 696 for adult s5 (**S2 Table**)  sDNB and early-warning signals based on single sample.(XLSX)  Click here for additional data file
Genes (6): PLCB4, CD300C, FZD2, CYBB, ANO3, RB1

Column: pcbi.1005633.s004.xlsx-Table_S2-Unnamed_561
Caption: different, e.g., there were 1553 sDNB genes for adult s7, 696 for adult s5 (**S2 Table**)  sDNB and early-warning signals based on single sample.(XLSX)  Click here for additional data file
Genes (6): CAPZA1, GK, ZBTB33, IL15, RSL1D1, GALNT3

Column: pcbi.1005633.s004.xlsx-Table_S2-Unnamed_562
Caption: different, e.g., there were 1553 sDNB genes for adult s7, 696 for adult s5 (**S2 Table**)  sDNB and early-warning signals based on single sample.(XLSX)  Click here for additional data file
Genes (6): H4C2, TRIM25, RER1, MAP3K5, MRPS28, RAB8A

Column: pcbi.1005633.s004.xlsx-Table_S2-Unnamed_563
Caption: different, e.g., there were 1553 sDNB genes for adult s7, 696 for adult s5 (**S2 Table**)  sDNB and early-warning signals based on single sample.(XLSX)  Click here for additional data file
Genes (6): LMO4, CREM, CRABP2, DUSP5, P4HA1, FPR3

Column: pcbi.1005633.s004.xlsx-Table_S2-Unnamed_564
Caption: different, e.g., there were 1553 sDNB genes for adult s7, 696 for adult s5 (**S2 Table**)  sDNB and early-warning signals based on single sample.(XLSX)  Click here for additional data file
Genes (6): B2M, CUL5, NRAS, CDK2, ZNF701, GRB2

Column: pcbi.1005633.s004.xlsx-Table_S2-Unnamed_565
Caption: different, e.g., there were 1553 sDNB genes for adult s7, 696 for adult s5 (**S2 Table**)  sDNB and early-warning signals based on single sample.(XLSX)  Click here for additional data file
Genes (6): KIAA0319L, LMO4, YAP1, IFI44L, RTCB, SNX1

Column: pcbi.1005633.s004.xlsx-Table_S2-Unnamed_566
Caption: different, e.g., there were 1553 sDNB genes for adult s7, 696 for adult s5 (**S2 Table**)  sDNB and early-warning signals based on single sample.(XLSX)  Click here for additional data file
Genes (6): ESPL1, PLAAT2, IFI30, CHFR, RPS24, PACSIN3

Column: pcbi.1005633.s004.xlsx-Table_S2-Unnamed_567
Caption: different, e.g., there were 1553 sDNB genes for adult s7, 696 for adult s5 (**S2 Table**)  sDNB and early-warning signals based on single sample.(XLSX)  Click here for additional data file
Genes (6): LYZ, LGALS9, LSM7, GPRC5B, NSDHL, PSG6

Column: pcbi.1005633.s004.xlsx-Table_S2-Unnamed_568
Caption: different, e.g., there were 1553 sDNB genes for adult s7, 696 for adult s5 (**S2 Table**)  sDNB and early-warning signals based on single sample.(XLSX)  Click here for additional data file
Genes (6): CASP7, MCL1, SPCS3, SERPINB2, PPP4R2, IGSF6

Column: pcbi.1005633.s004.xlsx-Table_S2-Unnamed_569
Caption: different, e.g., there were 1553 sDNB genes for adult s7, 696 for adult s5 (**S2 Table**)  sDNB and early-warning signals based on single sample.(XLSX)  Click here for additional data file
Genes (5): NHEJ1, RIN2, CD59, SMTN, MYOF

Column: pcbi.1005633.s004.xlsx-Table_S2-Unnamed_570
Caption: different, e.g., there were 1553 sDNB genes for adult s7, 696 for adult s5 (**S2 Table**)  sDNB and early-warning signals based on single sample.(XLSX)  Click here for additional data file
Genes (6): CAMSAP2, ADAR, HK3, HNMT, AKR1C4, MCAM

Column: pcbi.1005633.s004.xlsx-Table_S2-Unnamed_571
Caption: different, e.g., there were 1553 sDNB genes for adult s7, 696 for adult s5 (**S2 Table**)  sDNB and early-warning signals based on single sample.(XLSX)  Click here for additional data file
Genes (6): F2, GRIA3, AKR1A1, LYPLA1, LILRA5, HYPK

Column: pcbi.1005633.s004.xlsx-Table_S2-Unnamed_572
Caption: different, e.g., there were 1553 sDNB genes for adult s7, 696 for adult s5 (**S2 Table**)  sDNB and early-warning signals based on single sample.(XLSX)  Click here for additional data file
Genes (6): ATP5PO, SH3GLB1, SGK3, LSM3, SRBD1, TOR3A

Column: pcbi.1005633.s004.xlsx-Table_S2-Unnamed_573
Caption: different, e.g., there were 1553 sDNB genes for adult s7, 696 for adult s5 (**S2 Table**)  sDNB and early-warning signals based on single sample.(XLSX)  Click here for additional data file
Genes (6): FKBP15, RAB3GAP1, GUCY1B1, CREB1, PLEK2, TROAP

Column: pcbi.1005633.s004.xlsx-Table_S2-Unnamed_574
Caption: different, e.g., there were 1553 sDNB genes for adult s7, 696 for adult s5 (**S2 Table**)  sDNB and early-warning signals based on single sample.(XLSX)  Click here for additional data file
Genes (6): COL21A1, GABARAP, TRIM23, GSPT1, MLPH, TXN

Column: pcbi.1005633.s004.xlsx-Table_S2-Unnamed_575
Caption: different, e.g., there were 1553 sDNB genes for adult s7, 696 for adult s5 (**S2 Table**)  sDNB and early-warning signals based on single sample.(XLSX)  Click here for additional data file
Genes (6): TMEM51, TXNL4B, RPP25, LGALS2, ZNF280B, PSMA3

Column: pcbi.1005633.s004.xlsx-Table_S2-Unnamed_576
Caption: different, e.g., there were 1553 sDNB genes for adult s7, 696 for adult s5 (**S2 Table**)  sDNB and early-warning signals based on single sample.(XLSX)  Click here for additional data file
Genes (6): MAN1A1, TIMM10, CDK18, GID8, PAK1, GART

Column: pcbi.1005633.s004.xlsx-Table_S2-Unnamed_577
Caption: different, e.g., there were 1553 sDNB genes for adult s7, 696 for adult s5 (**S2 Table**)  sDNB and early-warning signals based on single sample.(XLSX)  Click here for additional data file
Genes (6): PDIA3, HCN4, ZNF22, IGSF1, CTSS, NUDT3

Column: pcbi.1005633.s004.xlsx-Table_S2-Unnamed_578
Caption: different, e.g., there were 1553 sDNB genes for adult s7, 696 for adult s5 (**S2 Table**)  sDNB and early-warning signals based on single sample.(XLSX)  Click here for additional data file
Genes (6): CEP152, ZWINT, CLIC4, DEGS1, ST3GAL5, IFITM1

Column: pcbi.1005633.s004.xlsx-Table_S2-Unnamed_579
Caption: different, e.g., there were 1553 sDNB genes for adult s7, 696 for adult s5 (**S2 Table**)  sDNB and early-warning signals based on single sample.(XLSX)  Click here for additional data file
Genes (6): KPNB1, ARID4B, TMEM147, PAK1, ARPC1A, CAVIN1

Column: pcbi.1005633.s004.xlsx-Table_S2-Unnamed_580
Caption: different, e.g., there were 1553 sDNB genes for adult s7, 696 for adult s5 (**S2 Table**)  sDNB and early-warning signals based on single sample.(XLSX)  Click here for additional data file
Genes (6): HLA-DRA, AICDA, ACACA, AGRN, TNFSF8, HSPA1B

Column: pcbi.1005633.s004.xlsx-Table_S2-Unnamed_581
Caption: different, e.g., there were 1553 sDNB genes for adult s7, 696 for adult s5 (**S2 Table**)  sDNB and early-warning signals based on single sample.(XLSX)  Click here for additional data file
Genes (6): PLA2G4C, FXR1, CTNNA1, CTSO, C1S, KDM7A

Column: pcbi.1005633.s004.xlsx-Table_S2-Unnamed_582
Caption: different, e.g., there were 1553 sDNB genes for adult s7, 696 for adult s5 (**S2 Table**)  sDNB and early-warning signals based on single sample.(XLSX)  Click here for additional data file
Genes (6): PPP1R12A, IFNG, PCLAF, RASGRP3, MT1E, NPC2

Column: pcbi.1005633.s004.xlsx-Table_S2-Unnamed_583
Caption: different, e.g., there were 1553 sDNB genes for adult s7, 696 for adult s5 (**S2 Table**)  sDNB and early-warning signals based on single sample.(XLSX)  Click here for additional data file
Genes (6): CCDC186, COL5A2, ACY1, ATP6V1F, FAM32A, GLRX5

Column: pcbi.1005633.s004.xlsx-Table_S2-Unnamed_584
Caption: different, e.g., there were 1553 sDNB genes for adult s7, 696 for adult s5 (**S2 Table**)  sDNB and early-warning signals based on single sample.(XLSX)  Click here for additional data file
Genes (6): HP, TMCO1, ELMO2, DISC1, HIRA, TFAM

Column: pcbi.1005633.s004.xlsx-Table_S2-Unnamed_585
Caption: different, e.g., there were 1553 sDNB genes for adult s7, 696 for adult s5 (**S2 Table**)  sDNB and early-warning signals based on single sample.(XLSX)  Click here for additional data file
Genes (6): GPX1, CEACAM1, CD300C, RASIP1, ATF6, PKLR

Column: pcbi.1005633.s004.xlsx-Table_S2-Unnamed_586
Caption: different, e.g., there were 1553 sDNB genes for adult s7, 696 for adult s5 (**S2 Table**)  sDNB and early-warning signals based on single sample.(XLSX)  Click here for additional data file
Genes (6): IFI30, NAPA, TOMM7, ATF5, CD2AP, FANCI

Column: pcbi.1005633.s004.xlsx-Table_S2-Unnamed_587
Caption: different, e.g., there were 1553 sDNB genes for adult s7, 696 for adult s5 (**S2 Table**)  sDNB and early-warning signals based on single sample.(XLSX)  Click here for additional data file
Genes (5): SMCHD1, POLDIP3, PLAU, BPGM, RP2

Column: pcbi.1005633.s004.xlsx-Table_S2-Unnamed_588
Caption: different, e.g., there were 1553 sDNB genes for adult s7, 696 for adult s5 (**S2 Table**)  sDNB and early-warning signals based on single sample.(XLSX)  Click here for additional data file
Genes (6): MATN3, GK, TMEM40, ZNF410, TIPRL, OLR1

Column: pcbi.1005633.s004.xlsx-Table_S2-Unnamed_589
Caption: different, e.g., there were 1553 sDNB genes for adult s7, 696 for adult s5 (**S2 Table**)  sDNB and early-warning signals based on single sample.(XLSX)  Click here for additional data file
Genes (6): RNF31, IL13RA1, TMEM260, ACTA2, RERE, ADGRL2

Column: pcbi.1005633.s004.xlsx-Table_S2-Unnamed_590
Caption: different, e.g., there were 1553 sDNB genes for adult s7, 696 for adult s5 (**S2 Table**)  sDNB and early-warning signals based on single sample.(XLSX)  Click here for additional data file
Genes (6): PMAIP1, STK17B, MAGEC1, ASGR1, NFE2L1, AGRN

Column: pcbi.1005633.s004.xlsx-Table_S2-Unnamed_591
Caption: different, e.g., there were 1553 sDNB genes for adult s7, 696 for adult s5 (**S2 Table**)  sDNB and early-warning signals based on single sample.(XLSX)  Click here for additional data file
Genes (6): SLPI, THOC6, TSR1, PDLIM5, CD52, RANGAP1

Column: pcbi.1005633.s004.xlsx-Table_S2-Unnamed_592
Caption: different, e.g., there were 1553 sDNB genes for adult s7, 696 for adult s5 (**S2 Table**)  sDNB and early-warning signals based on single sample.(XLSX)  Click here for additional data file
Genes (6): BAZ2B, SLFN12, C1D, ALX1, BAZ1A, CAPG

Column: pcbi.1005633.s004.xlsx-Table_S2-Unnamed_593
Caption: different, e.g., there were 1553 sDNB genes for adult s7, 696 for adult s5 (**S2 Table**)  sDNB and early-warning signals based on single sample.(XLSX)  Click here for additional data file
Genes (6): THY1, DDA1, SERINC1, ARHGAP26, ITIH5, TMEM260

Column: pcbi.1005633.s004.xlsx-Table_S2-Unnamed_594
Caption: different, e.g., there were 1553 sDNB genes for adult s7, 696 for adult s5 (**S2 Table**)  sDNB and early-warning signals based on single sample.(XLSX)  Click here for additional data file
Genes (6): LSM5, CLTA, FOXF2, MMRN2, GSTO1, PPP4R2

Column: pcbi.1005633.s004.xlsx-Table_S2-Unnamed_595
Caption: different, e.g., there were 1553 sDNB genes for adult s7, 696 for adult s5 (**S2 Table**)  sDNB and early-warning signals based on single sample.(XLSX)  Click here for additional data file
Genes (6): AK2, PLAGL1, CPT2, SPTA1, TLR1, LOX

Column: pcbi.1005633.s004.xlsx-Table_S2-Unnamed_596
Caption: different, e.g., there were 1553 sDNB genes for adult s7, 696 for adult s5 (**S2 Table**)  sDNB and early-warning signals based on single sample.(XLSX)  Click here for additional data file
Genes (6): MEF2A, CPEB3, PPID, MAPKAPK3, GNL3, CTSS

Column: pcbi.1005633.s004.xlsx-Table_S2-Unnamed_597
Caption: different, e.g., there were 1553 sDNB genes for adult s7, 696 for adult s5 (**S2 Table**)  sDNB and early-warning signals based on single sample.(XLSX)  Click here for additional data file
Genes (6): ST8SIA4, SMCHD1, IQCH, SCARB1, PRDM5, NRAS

Column: pcbi.1005633.s004.xlsx-Table_S2-Unnamed_598
Caption: different, e.g., there were 1553 sDNB genes for adult s7, 696 for adult s5 (**S2 Table**)  sDNB and early-warning signals based on single sample.(XLSX)  Click here for additional data file
Genes (6): SRBD1, YKT6, YIPF5, GABPA, HAND1, PTTG1

Column: pcbi.1005633.s004.xlsx-Table_S2-Unnamed_599
Caption: different, e.g., there were 1553 sDNB genes for adult s7, 696 for adult s5 (**S2 Table**)  sDNB and early-warning signals based on single sample.(XLSX)  Click here for additional data file
Genes (6): CYP3A43, EHD4, HLA-DPB1, USPL1, TXN, TLK1

Column: pcbi.1005633.s004.xlsx-Table_S2-Unnamed_600
Caption: different, e.g., there were 1553 sDNB genes for adult s7, 696 for adult s5 (**S2 Table**)  sDNB and early-warning signals based on single sample.(XLSX)  Click here for additional data file
Genes (6): SNX2, NREP, IGFLR1, SP3, MPDU1, ADGRE1

Column: pcbi.1005633.s004.xlsx-Table_S2-Unnamed_601
Caption: different, e.g., there were 1553 sDNB genes for adult s7, 696 for adult s5 (**S2 Table**)  sDNB and early-warning signals based on single sample.(XLSX)  Click here for additional data file
Genes (6): RNF187, ERP44, MALL, IL13RA1, TOR3A, PSMB5

Column: pcbi.1005633.s004.xlsx-Table_S2-Unnamed_602
Caption: different, e.g., there were 1553 sDNB genes for adult s7, 696 for adult s5 (**S2 Table**)  sDNB and early-warning signals based on single sample.(XLSX)  Click here for additional data file
Genes (6): MYD88, EPHB2, ATP2B1, HHEX, CD68, MKI67

Column: pcbi.1005633.s004.xlsx-Table_S2-Unnamed_603
Caption: different, e.g., there were 1553 sDNB genes for adult s7, 696 for adult s5 (**S2 Table**)  sDNB and early-warning signals based on single sample.(XLSX)  Click here for additional data file
Genes (6): SCAMP5, MRPL12, EPB41L3, KLHDC10, MED18, ZNF24

Column: pcbi.1005633.s004.xlsx-Table_S2-Unnamed_604
Caption: different, e.g., there were 1553 sDNB genes for adult s7, 696 for adult s5 (**S2 Table**)  sDNB and early-warning signals based on single sample.(XLSX)  Click here for additional data file
Genes (6): ADM, ARHGAP26, PPBP, SHTN1, LGALS8, SPOCK1

Column: pcbi.1005633.s004.xlsx-Table_S2-Unnamed_605
Caption: different, e.g., there were 1553 sDNB genes for adult s7, 696 for adult s5 (**S2 Table**)  sDNB and early-warning signals based on single sample.(XLSX)  Click here for additional data file
Genes (6): ADAR, TBC1D8B, TFG, CMA1, SLC14A1, HOXC6

Column: pcbi.1005633.s004.xlsx-Table_S2-Unnamed_606
Caption: different, e.g., there were 1553 sDNB genes for adult s7, 696 for adult s5 (**S2 Table**)  sDNB and early-warning signals based on single sample.(XLSX)  Click here for additional data file
Genes (6): PANX1, ADAM15, CDC27, RCAN1, CYCS, HIF1A

Column: pcbi.1005633.s004.xlsx-Table_S2-Unnamed_607
Caption: different, e.g., there were 1553 sDNB genes for adult s7, 696 for adult s5 (**S2 Table**)  sDNB and early-warning signals based on single sample.(XLSX)  Click here for additional data file
Genes (6): LSM1, DCAF10, INO80D, ZDHHC3, ROR1, UNC93B1

Column: pcbi.1005633.s004.xlsx-Table_S2-Unnamed_608
Caption: different, e.g., there were 1553 sDNB genes for adult s7, 696 for adult s5 (**S2 Table**)  sDNB and early-warning signals based on single sample.(XLSX)  Click here for additional data file
Genes (6): TNFAIP3, MORF4L2, LDLR, DUSP7, CYBC1, PIGK

Column: pcbi.1005633.s004.xlsx-Table_S2-Unnamed_609
Caption: different, e.g., there were 1553 sDNB genes for adult s7, 696 for adult s5 (**S2 Table**)  sDNB and early-warning signals based on single sample.(XLSX)  Click here for additional data file
Genes (6): KL, FFAR2, LAMA5, ZBTB40, RPP25, NOX3

Column: pcbi.1005633.s004.xlsx-Table_S2-Unnamed_610
Caption: different, e.g., there were 1553 sDNB genes for adult s7, 696 for adult s5 (**S2 Table**)  sDNB and early-warning signals based on single sample.(XLSX)  Click here for additional data file
Genes (6): GLO1, TMED2, CDC42EP2, MORC3, PPP1CB, FKBP14

Column: pcbi.1005633.s004.xlsx-Table_S2-Unnamed_611
Caption: different, e.g., there were 1553 sDNB genes for adult s7, 696 for adult s5 (**S2 Table**)  sDNB and early-warning signals based on single sample.(XLSX)  Click here for additional data file
Genes (6): TLR1, TUBB3, RERE, PHTF2, LILRA2, NLRP3

Column: pcbi.1005633.s004.xlsx-Table_S2-Unnamed_612
Caption: different, e.g., there were 1553 sDNB genes for adult s7, 696 for adult s5 (**S2 Table**)  sDNB and early-warning signals based on single sample.(XLSX)  Click here for additional data file
Genes (6): HLA-DPA1, HAX1, EIF4E2, TRANK1, COX8A, BUB1

Column: pcbi.1005633.s004.xlsx-Table_S2-Unnamed_613
Caption: different, e.g., there were 1553 sDNB genes for adult s7, 696 for adult s5 (**S2 Table**)  sDNB and early-warning signals based on single sample.(XLSX)  Click here for additional data file
Genes (6): PIPOX, ITPK1, PCTP, AZI2, CEP15, GALNT4

Column: pcbi.1005633.s004.xlsx-Table_S2-Unnamed_614
Caption: different, e.g., there were 1553 sDNB genes for adult s7, 696 for adult s5 (**S2 Table**)  sDNB and early-warning signals based on single sample.(XLSX)  Click here for additional data file
Genes (6): ZNF460, GSDMD, EEF1E1, PSEN1, LY96, XK

Column: pcbi.1005633.s004.xlsx-Table_S2-Unnamed_615
Caption: different, e.g., there were 1553 sDNB genes for adult s7, 696 for adult s5 (**S2 Table**)  sDNB and early-warning signals based on single sample.(XLSX)  Click here for additional data file
Genes (6): CA12, FAM76A, VCAN, DBF4B, TIPRL, CAPZA2

Column: pcbi.1005633.s004.xlsx-Table_S2-Unnamed_616
Caption: different, e.g., there were 1553 sDNB genes for adult s7, 696 for adult s5 (**S2 Table**)  sDNB and early-warning signals based on single sample.(XLSX)  Click here for additional data file
Genes (6): LYRM1, BST1, DONSON, FPR1, CFAP68, GMFB

Column: pcbi.1005633.s004.xlsx-Table_S2-Unnamed_617
Caption: different, e.g., there were 1553 sDNB genes for adult s7, 696 for adult s5 (**S2 Table**)  sDNB and early-warning signals based on single sample.(XLSX)  Click here for additional data file
Genes (6): GALK1, SPATA2L, UBA7, PSAT1, FMR1, COX5B

Column: pcbi.1005633.s004.xlsx-Table_S2-Unnamed_618
Caption: different, e.g., there were 1553 sDNB genes for adult s7, 696 for adult s5 (**S2 Table**)  sDNB and early-warning signals based on single sample.(XLSX)  Click here for additional data file
Genes (6): FOSL2, MMP8, TBCA, PDGFRL, SSNA1, HSPA1B

Column: pcbi.1005633.s004.xlsx-Table_S2-Unnamed_619
Caption: different, e.g., there were 1553 sDNB genes for adult s7, 696 for adult s5 (**S2 Table**)  sDNB and early-warning signals based on single sample.(XLSX)  Click here for additional data file
Genes (5): PPA1, IGSF6, COMMD9, STX3, ERP44

Column: pcbi.1005633.s004.xlsx-Table_S2-Unnamed_620
Caption: different, e.g., there were 1553 sDNB genes for adult s7, 696 for adult s5 (**S2 Table**)  sDNB and early-warning signals based on single sample.(XLSX)  Click here for additional data file
Genes (6): B4GALNT1, SCYL2, GNA11, HHEX, NASP, FGD1

Column: pcbi.1005633.s004.xlsx-Table_S2-Unnamed_621
Caption: different, e.g., there were 1553 sDNB genes for adult s7, 696 for adult s5 (**S2 Table**)  sDNB and early-warning signals based on single sample.(XLSX)  Click here for additional data file
Genes (6): NPM3, FEM1C, COL8A2, SIPA1L1, EIF4E2, MRPS18A

Column: pcbi.1005633.s004.xlsx-Table_S2-Unnamed_622
Caption: different, e.g., there were 1553 sDNB genes for adult s7, 696 for adult s5 (**S2 Table**)  sDNB and early-warning signals based on single sample.(XLSX)  Click here for additional data file
Genes (6): CD68, IDH1, BRINP3, TMEM185B, NR2F6, ACSL3

Column: pcbi.1005633.s004.xlsx-Table_S2-Unnamed_623
Caption: different, e.g., there were 1553 sDNB genes for adult s7, 696 for adult s5 (**S2 Table**)  sDNB and early-warning signals based on single sample.(XLSX)  Click here for additional data file
Genes (6): PARP3, ROCK2, ZNF654, SMC2, LIMK2, ACP2

Column: pcbi.1005633.s004.xlsx-Table_S2-Unnamed_624
Caption: different, e.g., there were 1553 sDNB genes for adult s7, 696 for adult s5 (**S2 Table**)  sDNB and early-warning signals based on single sample.(XLSX)  Click here for additional data file
Genes (6): SIDT2, ITPRID2, APOC2, ATP6V0E1, SLC25A16, TLE4

Column: pcbi.1005633.s004.xlsx-Table_S2-Unnamed_625
Caption: different, e.g., there were 1553 sDNB genes for adult s7, 696 for adult s5 (**S2 Table**)  sDNB and early-warning signals based on single sample.(XLSX)  Click here for additional data file
Genes (6): DDAH2, TK1, ENSA, KLF1, CIB2, GCNT2

Column: pcbi.1005633.s004.xlsx-Table_S2-Unnamed_626
Caption: different, e.g., there were 1553 sDNB genes for adult s7, 696 for adult s5 (**S2 Table**)  sDNB and early-warning signals based on single sample.(XLSX)  Click here for additional data file
Genes (6): LGALS9, MRPL13, RPL35A, RNF138, STRN3, P2RX4

Column: pcbi.1005633.s004.xlsx-Table_S2-Unnamed_627
Caption: different, e.g., there were 1553 sDNB genes for adult s7, 696 for adult s5 (**S2 Table**)  sDNB and early-warning signals based on single sample.(XLSX)  Click here for additional data file
Genes (6): ACSL3, MED21, BAK1, FIS1, ANK1, DHCR24

Column: pcbi.1005633.s004.xlsx-Table_S2-Unnamed_628
Caption: different, e.g., there were 1553 sDNB genes for adult s7, 696 for adult s5 (**S2 Table**)  sDNB and early-warning signals based on single sample.(XLSX)  Click here for additional data file
Genes (6): DDR2, KYNU, PELI1, PDCD10, LYRM2, COX7A2

Column: pcbi.1005633.s004.xlsx-Table_S2-Unnamed_629
Caption: different, e.g., there were 1553 sDNB genes for adult s7, 696 for adult s5 (**S2 Table**)  sDNB and early-warning signals based on single sample.(XLSX)  Click here for additional data file
Genes (6): LAT2, GPD2, SEZ6L2, ATP6V1C1, FLRT2, CREB1

Column: pcbi.1005633.s004.xlsx-Table_S2-Unnamed_630
Caption: different, e.g., there were 1553 sDNB genes for adult s7, 696 for adult s5 (**S2 Table**)  sDNB and early-warning signals based on single sample.(XLSX)  Click here for additional data file
Genes (6): TXNDC9, MAK, CSTF2T, CDK4, VPS41, H4C5

Column: pcbi.1005633.s004.xlsx-Table_S2-Unnamed_631
Caption: different, e.g., there were 1553 sDNB genes for adult s7, 696 for adult s5 (**S2 Table**)  sDNB and early-warning signals based on single sample.(XLSX)  Click here for additional data file
Genes (6): DOK1, SLC22A3, NXN, KYNU, ZEB2, RASSF8
